Source: Rummagene, which extracts columns of genes from supplementary tables. Genes are given as human symbols even where the study used another organism, and not in the table's order.

Genes (29): ADNP, ATF4, CBFA2T3, CEBPG, CTBP1, CTCF, E4F1, EHMT2, EP400, GTF2A2, GTF2E2, HINFP, HMBOX1, IKZF1, KAT7, KDM1A, MAX, MLLT1, NCOR1, PBX2, POLR2B, RAD21, SMC3, SUPT5H, TAF7, TAL1, TFDP1, ZNF84, ZSCAN32
Column: 41586_2025_9866_MOESM5_ESM.xlsx-Programs_annotation-Representative_TF

Paper: PMC12893915
